Paper: PMC9389204
Source: Rummagene, which extracts columns of genes from supplementary tables. Genes are given as human symbols even where the study used another organism, and not in the table's order.

Column: main.nxml--id
Caption: Gene correspondence coefficientHAUS6SCNN1DS100A1TNFRSF4FBXO17IRF9IFI6PTGS2MSC
Genes (9): PTGS2, HAUS6, IFI6, IRF9, TNFRSF4, SCNN1D, FBXO17, S100A1, MSC

Column: mmc2.xlsx-Sheet1-HAUS6
Caption: TableS2The primers used in this study
Genes (8): FBXO17, SCNN1D, MSC, TNFRSF4, IFI6, S100A1, IRF9, PTGS2
